Source: Rummagene, which extracts columns of genes from supplementary tables. Genes are given as human symbols even where the study used another organism, and not in the table's order.

Genes (6): CDKN1A, CXCR3, GAPDH, IL6, MMP3, MMP9
Column: 11658_2025_731_MOESM1_ESM.docx-6-Gene

Paper: PMC12042464
